Paper: PMC12266760 (part 3 of 4)
Source: Rummagene, which extracts columns of genes from supplementary tables. Genes are given as human symbols even where the study used another organism, and not in the table's order.

Column: ACEL-24-e70081-s008.xlsx-AMD_stage-specific-7_nAMD_Up
Genes (1502): ABCB1, ABCG2, ABHD1, ABHD10, ABHD14A, ABI1, ABI2, ACAA2, ACADM, ACADSB, ACAT1, ACBD5, ACOT13, ACOX1, ACOX2, ACSL3, ACVR1C, ADA2, ADCYAP1, ADD3, ADGRA3, ADGRE3, ADO, ADPRH, ADPRM, ADRB2, ADTRP, AEBP2, AFF1, AFTPH, AGA, AGTPBP1, AHCYL2, AIG1, AK4, AK8, AKAP11, AKAP5, AKAP6, AKR7A2, AKTIP, ALAS2, ALDH1A3, ALDH5A1, ALDH6A1, ALDH7A1, ALDH9A1, ALG10, ALG11, AMIGO1, AMMECR1, AMN1, AMZ2, ANAPC16, ANKAR, ANKMY2, ANKRD37, ANKRD46, ANKS1B, ANO10, ANOS1, ANP32A, ANP32E, ANXA3, ANXA4, AP2B1, APC, APLP1, APOOL, APPBP2, ARFIP1, ARHGAP12, ARHGAP15, ARHGAP18, ARHGAP29, ARHGAP5, ARHGEF3, ARHGEF37, ARIH1, ARK2N, ARL1, ARL14EP, ARL15, ARL2BP, ARL3, ARL4C, ARL6, ARL6IP1, ARL6IP5, ARL9, ARLN, ARMCX3, ARMH4, ARPP19, ASAH1, ASCC1, ASF1A, ASPN, ASTE1, ATE1, ATF1, ATF2, ATG4A, ATG4C, ATMIN, ATOSA, ATP13A4, ATP1B1, ATP23, ATP2C1, ATP5F1C, ATP5MG, ATP5PO, ATP6V1A, ATP8A1, ATPAF1, ATPSCKMT, ATRAID, B3GALNT1, B3GNT2, B3GNT5, BAG5, BARD1, BBS10, BBS2, BBX, BCAT1, BCKDHB, BDH2, BEND5, BET1, BEX2, BEX4, BICRAL, BKGD, BLOC1S5, BLOC1S6, BLTP1, BMI1, BMP3, BMP6, BMPR1B, BPGM, BPI, BRI3BP, BROX, BRWD1, BTC, BTD, BTF3, C11orf71, C12orf75, C16orf89, C18orf32, C18orf54, C1QTNF2, C1QTNF7, C21orf91, C3orf38, C8orf88, CA14, CA5B, CAB39L, CACNA1D, CACNA2D3, CACNB4, CACYBP, CALCOCO2, CALCRL, CALHM6, CALM1, CALM2, CAMLG, CAMSAP2, CAP2, CAPN6, CAPZA2, CARD16, CARF, CARNMT1, CASK, CASP3, CAT, CAV1, CAV2, CBX5, CCBE1, CCDC110, CCDC117, CCDC121, CCDC141, CCDC152, CCDC28A, CCDC68, CCDC80, CCDC91, CCL4L2, CCNDBP1, CCNG1, CCNG2, CCNI, CCPG1, CCSAP, CCSER2, CD109, CD247, CD2AP, CD46, CD69, CD86, CD8B, CD9, CD96, CDC42SE2, CDC73, CDK19, CDK6, CDKL5, CDKN1B, CDKN2AIP, CDO1, CDON, CDR2, CEACAM6, CEACAM8, CEP19, CEP70, CEPT1, CERKL, CETN3, CFAP20, CFAP418, CFAP68, CGRRF1, CHMP3, CHMP5, CHRNA3, CHRNA5, CHST10, CILK1, CIMAP3, CISD2, CKLF, CKMT2, CKS2, CLASP2, CLCN3, CLDN1, CLDN10, CLDN12, CLK1, CLN5, CLOCK, CLTRN, CMA1, CMBL, CMPK1, CMTR2, CNBD1, CNBP, CNDP1, CNGB3, CNIH4, CNOT6, CNOT6L, CNOT7, CNRIP1, CNST, CNTN3, COA5, COG5, COG6, COIL, COLGALT2, COMMD2, COMMD6, COPG2, COPS2, COPS4, COQ10A, COX7A2L, COX7C, CPA3, CPNE3, CPQ, CPVL, CPXM2, CRABP2, CRBN, CREBL2, CREBRF, CRIPT, CRISPLD1, CRNKL1, CROT, CRTAP, CRYZ, CSDE1, CSE1L, CSNK1G3, CSNK2A1, CSRNP3, CSRP2, CSTB, CSTF1, CTBS, CTDSPL2, CTLA4, CTNNA3, CTNNAL1, CTPS2, CTSG, CTSO, CTSV, CUL2, CUL3, CXADR, CXCR4, CYB5D2, CYFIP2, CYLD, CYP2U1, CYP39A1, CYP4V2, CYRIA, CYSLTR1, CYSTM1, CYTIP, CYYR1, CZIB, DAAM1, DARS1, DCDC2, DCK, DCLRE1A, DCT, DCTN4, DCTN6, DDAH1, DDHD2, DDX6, DEDD2, DEFA3, DEFA4, DENND1B, DENND4C, DENND5B, DEPTOR, DESI2, DGKE, DHX40, DIPK2A, DLG3, DMC1, DMXL1, DNAI4, DNAJA2, DNAJB14, DNAJB4, DNAJC10, DNAJC18, DNAJC28, DNALI1, DNASE2, DOCK7, DPEP3, DPH5, DPP8, DPT, DPY19L4, DPY30, DPYS, DRAM2, DSG2, DTNA, DTWD2, DUSP10, DUSP16, DYNC1I1, DYNC1LI1, DYNLL1, DYNLT3, DYRK1A, EAPP, EBAG9, ECHDC1, ECM2, ECRG4, EDIL3, EEIG2, EFNB2, EGR2, EHHADH, EIF1, EIF2A, EIF3E, EIF3H, EIF3L, EIF4A2, EIF4B, EIF4E3, EIF4EBP2, ELMOD2, ELOVL2, ELP2, EML1, ENOPH1, ENPP2, ENPP4, ENPP5, ENPP6, EPB41L4B, EPB41L5, EPC1, EPS15, ERLEC1, ERLIN2, ERMN, ERMP1, ERO1A, ERP29, ESD, ETFRF1, ETNK1, ETV1, EVI2A, EVI2B, EXD2, EXOC4, EXOC5, EXPH5, F2R, F2RL1, F2RL2, F8, FAABTP, FAM117B, FAM124B, FAM13A, FAM149B1, FAM161A, FAM162A, FAM171B, FAM180A, FAM20B, FAM220A, FAM221A, FAM8A1, FAP, FAR2, FBXL20, FBXL5, FBXO11, FBXO21, FBXO28, FBXO30, FBXO33, FBXO34, FBXO45, FBXO7, FBXO8, FBXW11, FCGR3B, FDFT1, FECH, FEM1C, FER, FEZ2, FGD4, FGD6, FGF1, FGF2, FGFBP2, FGL2, FHIP1A, FLRT3, FLT3, FMO1, FMR1, FNBP1L, FOLR1, FOXN3, FPR3, FREM1, FRK, FRMD3, FRRS1L, FRS2, FRZB, FSBP, FUT8, FXR1, FYB2, FZD3, G3BP2, GAB1, GABPA, GALC, GALNT1, GALNT11, GAMT, GATM, GBE1, GCLC, GDF11, GEM, GEN1, GET1, GFM2, GFRA1, GGPS1, GJB1, GLO1, GLOD4, GLRB, GLRX5, GLT8D1, GLT8D2, GLUD1, GMCL1, GNA13, GNAI3, GOLM2, GOLPH3L, GOT2, GPAM, GPAT3, GPATCH11, GPBP1, GPD1L, GPM6A, GPR141, GPR180, GRAMD1C, GRAMD2B, GRHL1, GSDME, GTF2B, GUCY1A1, GZMK, H2AZ2, H3C1, H3C6, H4C2, H4C3, H4C5, HACD3, HACD4, HADH, HBD, HBEGF, HBP1, HCFC2, HDAC9, HDGFL3, HEATR5B, HECW2, HELQ, HENMT1, HEY1, HGD, HIBADH, HIBCH, HINT3, HLA-DMB, HLTF, HMGB1, HNRNPLL, HOMER1, HPD, HPGDS, HPS3, HS2ST1, HSD17B11, HSD17B12, HSDL1, HSDL2, HSPA1L, HTRA1, HVCN1, HYLS1, IAPP, IARS2, ICAM3, IDE, IDI1, IFIT1B, IFTAP, IGBP1, IGIP, IGLL5, IL17RB, IL17RD, IL20RA, IMMP1L, IMPA1, IMPACT, ING1, IPCEF1, IPO11, IQGAP2, IRAG2, ISCA1, ISCU, ITCH, ITFG1, ITGA6, ITGB8, ITIH5, ITM2A, ITM2B, JAM2, JAZF1, JCHAIN, JHY, JKAMP, JMY, KAT2B, KATNBL1, KBTBD2, KBTBD3, KBTBD6, KBTBD7, KCMF1, KCNE3, KCNH5, KCNK17, KCNN3, KCNS3, KCTD6, KDELR3, KDM3A, KIAA1191, KIAA1958, KIF13A, KIF18A, KIFAP3, KIZ, KL, KLF12, KLF3, KLF5, KLHDC10, KLHDC9, KLHL24, KLHL28, KLHL7, KLHL9, KLK11, KLRB1, KLRC1, KPNA5, L3MBTL3, LAMTOR3, LANCL1, LAPTM4B, LAYN, LCA5, LCORL, LDHAL6A, LEFTY2, LEPROTL1, LGI1, LGR4, LIMCH1, LIN54, LIN7C, LIPT1, LIX1L, LMBRD1, LMBRD2, LNPK, LNX2, LPCAT2, LPGAT1, LRIF1, LRP2, LRP6, LRRC17, LRRC58, LRRC8C, LRRC8D, LRRTM2, LST1, LTA4H, LTAP1, LTN1, LUM, LYPD6, LYPLAL1, LYRM1, LYSET, LYSMD3, LZIC, MAB21L1, MAD2L1, MAGEE1, MAGEH1, MAGI3, MALT1, MAMDC2, MAN1A2, MAN2A1, MANBA, MANEA, MAP1LC3B, MAP3K1, MAP3K2, MAPK1, MAPK9, MARCHF8, MARVELD2, MASP1, MAT2B, MATCAP2, MBNL3, MBOAT2, MEA1, MEAF6, MED21, MEF2A, MEF2C, MEGF10, MEGF9, MEOX1, MEOX2, METTL14, METTL18, METTL21A, METTL23, METTL25, MEX3C, MFF, MGST3, MIA2, MIB1, MID2, MIF4GD, MINDY2, MIS12, MKX, MLLT3, MMGT1, MMP28, MMS22L, MMUT, MORC3, MOSPD1, MOSPD2, MPC1, MPP7, MPZL3, MRPL34, MRPL35, MRPL45, MRPL50, MRPS18A, MRPS33, MRPS6, MS4A14, MS4A2, MS4A3, MSH2, MSL2, MSRB3, MT-CO1, MT1G, MTIF3, MTNAP1, MTO1, MTPN, MTUS1, MXD1, MXI1, MYBL1, MYCT1, MYLIP, MYLK4, MYNN, MYO6, MZT1, N4BP2L1, NAA30, NAALADL2, NAB1, NADK2, NALCN, NAP1L2, NAP1L4, NBEAL1, NCALD, NCEH1, NCK1, NCKAP1, NCOA1, NCOA2, NCOA4, NDFIP2, NDST4, NDUFA5, NDUFA8, NDUFB4, NDUFB5, NDUFC1, NDUFS1, NDUFS4, NECTIN3, NEK1, NEK7, NELL2, NENF, NEO1, NETO2, NEXMIF, NFATC3, NFIB, NFU1, NGLY1, NHLRC2, NIPA1, NIPAL3, NIPSNAP1, NIPSNAP2, NIPSNAP3A, NKIRAS1, NLGN3, NLK, NMT2, NOG, NOVA1, NPAT, NPC2, NQO1, NR1D2, NR2E1, NREP, NSA2, NSFL1C, NSMCE3, NT5DC1, NTAN1, NTN4, NUCKS1, NUDT21, NXPH3, OAT, OAZ2, OCIAD1, OCIAD2, OCLN, OCRL, OGN, OLFM2, OLFML1, OMD, OMG, OPCML, OPHN1, ORC3, OSBPL10, OSBPL1A, OSBPL6, OSBPL9, OTUD1, OXCT1, OXR1, OXSM, P2RY10, P2RY13, P2RY14, P4HA1, PAFAH1B1, PAK1, PAK3, PALS1, PAN3, PAQR3, PARD6B, PARP8, PATJ, PCBD1, PCDH18, PCGF5, PCMT1, PCMTD1, PCMTD2, PCNP, PCOLCE2, PCP4, PCYOX1, PDCD4, PDCL, PDE8B, PDGFC, PDGFRL, PDIK1L, PDS5B, PDZD11, PEBP1, PEBP4, PECR, PELI2, PERP, PEX1, PEX13, PFN2, PGBD2, PGM5, PGR, PHF10, PHF20, PHF6, PHKA1, PHKB, PHYH, PIAS1, PIGK, PIGP, PIK3CB, PIP4K2C, PIP4P2, PIP5K1B, PITPNA, PJA2, PKHD1, PLA2G12A, PLAAT1, PLAAT5, PLAG1, PLCB4, PLCL1, PLD5, PLEKHF2, PLPBP, PLS1, PLS3, PLXDC2, PMAIP1, PMEPA1, PMF1-BGLAP, PNMA8A, PNPLA4, POFUT3, POGLUT3, POLI, POLR1D, PON2, POPDC1, POPDC3, POT1, POU6F2, PPM1A, PPM1D, PPP1CC, PPP1R9A, PPP2CB, PPP2R5C, PPP2R5E, PPP3CB, PPP4R2, PPP4R4, PPP6C, PPT1, PRDX5, PREPL, PRKAA2, PRKACB, PRKAR2B, PRKCB, PRKCQ, PRKG2, PRMT9, PRNP, PRSS16, PRTFDC1, PRUNE1, PSAT1, PSEN1, PSMD10, PTER, PTHLH, PTN, PTPN13, PTPN22, PTPN4, PTPRA, PTPRK, PTPRN2, PUM2, PURA, PURG, PXYLP1, PYGM, QDPR, QSER1, RAB12, RAB18, RAB23, RAB27A, RAB30, RAB33B, RAB3GAP1, RAB3IP, RAB4A, RAB5A, RAB5B, RAB6A, RABGAP1L, RABL3, RAD17, RAD54B, RADX, RAG1, RANBP3L, RANBP6, RANBP9, RAP1GDS1, RAPGEF4, RASGRF2, RASSF3, RASSF8, RASSF9, RAVER2, RBBP7, RBBP9, RBM18, RBM27, RBM43, RBM46, RC3H2, RCBTB2, RCHY1, RCOR1, RDH11, REEP1, REEP3, REEP5, REPS2, RERGL, REV1, RFC1, RFK, RFTN2, RFX7, RGCC, RGN, RGS1, RGS22, RGS5, RHBDD1, RHNO1, RHOT1, RIC8B, RICTOR, RIDA, RIOK2, RIT1, RMND5A, RNASE6, RND2, RNF103, RNF11, RNF13, RNF130, RNF139, RNF150, RNF180, RNF2, RNF38, RO60, RORA, RORB, RPL15, RPL30, RPL34, RPL35A, RPRD1A, RPRD2, RPS13, RPS14, RPS15A, RPS23, RPS29, RPS6KA5, RRAGD, RRH, RRM2B, RSBN1, RSF1, RSL24D1, RSPH3, RTN3, RUNDC3B, RXFP1, RYBP, RYK, S100B, SACM1L, SAMD12, SAMD3, SAMTOR, SAP18, SARAF, SATB1, SC5D, SCAI, SCAMP1, SCCPDH, SCD5, SCG5, SCN4B, SCP2, SCRN1, SCRN3, SDHAF3, SEC11A, SEC24B, SEC62, SEL1L3, SELENOK, SELENOP, SELENOT, SEMA3C, SEMA3D, SENP7, SENP8, SEPHS1, SERINC1, SERINC4, SERPINI1, SERTAD4, SESN3, SETD9, SGCB, SGCE, SGK3, SGMS1, SH2D1A, SH3BGRL, SH3KBP1, SHISA2, SIAE, SIDT1, SIKE1, SIRT1, SIX4, SKA2, SKP1, SLAIN1, SLAIN2, SLC12A2, SLC14A1, SLC16A1, SLC16A12, SLC17A5, SLC23A2, SLC25A30, SLC25A36, SLC25A4, SLC25A40, SLC26A4, SLC26A7, SLC2A12, SLC30A1, SLC35A1, SLC35A5, SLC39A10, SLC39A12, SLC39A6, SLC44A1, SLC44A4, SLC45A2, SLC46A3, SLC4A4, SLC4A5, SLC66A3, SLCO1A2, SLCO1B3, SLCO1C1, SLU7, SMARCA1, SMCHD1, SMG8, SMIM14, SMIM19, SMIM26, SMOC2, SMPDL3A, SMURF2, SMYD3, SNAPIN, SNRNP27, SNRPN, SNTB2, SNX14, SNX25, SNX7, SOCS5, SOD1, SORBS2, SORL1, SOSTDC1, SOX5, SOX6, SP4, SPARCL1, SPAST, SPATA7, SPMIP4, SPOCK1, SPOP, SPOPL, SPTLC3, SPX, SRP9, SRSF8, SS18L2, SSBP2, SSPN, ST13, ST3GAL5, ST8SIA6, STAG2, STAM2, STAU2, STK33, STMP1, STOX1, STOX2, STRADB, STRBP, STRN, STT3B, STX17, STXBP3, SUCO, SUGT1, SUMO1, SUPT4H1, SVBP, SVIP, SWT1, SYNJ2BP, SYNM, SYT11, SYTL2, SYTL3, TAB2, TAB3, TAF7, TAGAP, TASL, TASOR, TBC1D19, TBC1D23, TBCCD1, TBCEL, TBPL1, TC2N, TCEAL1, TCEAL8, TCEANC, TCFL5, TCP1, TCP11L2, TDRD5, TDRD7, TDRD9, TDRP, TECR, TECTB, TENM3, TENT4B, TENT5A, TENT5C, TET1, TEX2, TEX30, TFB1M, TGFA, TGFB2, THAP2, THAP5, THAP9, THBS4, THNSL1, TIAM2, TIGD2, TIGIT, TLCD4, TLR3, TLR7, TM2D3, TM4SF18, TM7SF3, TM9SF3, TMA7, TMEM106B, TMEM106C, TMEM116, TMEM119, TMEM123, TMEM126B, TMEM135, TMEM139, TMEM14A, TMEM14C, TMEM154, TMEM169, TMEM170A, TMEM170B, TMEM192, TMEM209, TMEM230, TMEM232, TMEM245, TMEM25, TMEM254, TMEM255A, TMEM258, TMEM263, TMEM38A, TMEM47, TMEM59, TMEM60, TMEM68, TMEM71, TMEM98, TMLHE, TMX4, TNFRSF19, TNFSF10, TNK1, TNKS2, TNPO1, TOB1, TOMM7, TOPORS, TOR1AIP1, TPGS2, TPK1, TPRG1L, TPSAB1, TPT1, TRAPPC8, TRAT1, TRIM2, TRIM23, TRIM24, TRIQK, TRPM7, TSPAN12, TSPAN13, TSPAN5, TSPAN6, TTBK2, TTC3, TTC33, TTC8, TTC9, TUBD1, TWSG1, TXNDC16, TXNL1, UBA3, UBB, UBE2B, UBE2E1, UBE2G1, UBE2K, UBE2Q2, UBE2V2, UBR2, UBTD2, UBXN7, UFC1, UFSP2, UGT3A2, UQCRB, USP1, USP12, USP30, USP33, USP44, USP51, USPL1, UVRAG, VAMP3, VAMP4, VAPA, VAT1L, VBP1, VCF2, VDAC3, VEZF1, VIRMA, VIT, VKORC1, VLDLR, VPS13A, VPS26A, VPS35, VPS41, VPS54, VTI1B, VWA5A, VWA8, WAC, WASL, WDR44, WDR47, WDR48, WDSUB1, WFIKKN2, WNK3, WNT11, WNT9A, XKR9, XPO7, XPR1, YEATS4, YIPF5, YPEL5, YWHAQ, YWHAZ, ZBED3, ZBTB1, ZBTB10, ZBTB11, ZBTB14, ZBTB20, ZBTB33, ZBTB38, ZBTB41, ZBTB6, ZC2HC1A, ZC3H6, ZC3H7A, ZDBF2, ZDHHC17, ZDHHC2, ZEB1, ZFAND1, ZFAND6, ZFP14, ZFP82, ZFP90, ZFYVE21, ZHX1, ZMPSTE24, ZMYM2, ZNF136, ZNF148, ZNF175, ZNF189, ZNF211, ZNF227, ZNF24, ZNF25, ZNF253, ZNF285, ZNF292, ZNF33B, ZNF382, ZNF41, ZNF415, ZNF420, ZNF426, ZNF436, ZNF438, ZNF45, ZNF470, ZNF483, ZNF507, ZNF510, ZNF518B, ZNF555, ZNF561, ZNF566, ZNF569, ZNF571, ZNF585A, ZNF595, ZNF615, ZNF620, ZNF624, ZNF626, ZNF644, ZNF667, ZNF680, ZNF699, ZNF711, ZNF766, ZNF770, ZNF799, ZNF821, ZNF836, ZNF92, ZRANB1, ZSCAN31, ZXDA, ZYG11B

Column: ACEL-24-e70081-s008.xlsx-AMD_stage-specific-8_nAMD_Down
Genes (1238): ABCB6, ABCC1, ABCC10, ABCC3, ABCD1, ABL1, ABLIM2, ABTB2, ABTB3, ACAD9, ACADVL, ACBD6, ACIN1, ACSF3, ACSS1, ACTL10, ACTMAP, ACVR1B, ADAMTS14, ADAMTS15, ADAMTS2, ADAT3, ADCY3, ADCY4, ADCY6, ADGRG1, ADGRG4, ADH4, ADM2, AGTRAP, AIFM2, AKAP17A, AKT1, ALDH16A1, AMZ1, ANAPC11, ANAPC2, ANGPTL8, ANKHD1, ANKLE2, ANKMY1, ANKRD52, ANKRD61, ANKS6, AOC2, AOPEP, AP2A1, AP2S1, AP3D1, AP5B1, AP5S1, AP5Z1, APBA3, APOBR, ARFGAP1, ARFGAP2, ARFRP1, ARHGAP4, ARHGAP45, ARHGAP6, ARHGDIA, ARHGEF1, ARHGEF10, ARHGEF11, ARHGEF17, ARHGEF19, ARHGEF5, ARID3A, ARMC5, ARMC6, ASB6, ASL, ASMTL, ASPSCR1, ASXL1, ATAD3B, ATF6B, ATG2A, ATG4B, ATG7, ATG9A, ATN1, ATOH8, ATP13A1, ATXN2L, ATXN7L1, ATXN7L3, AUP1, AURKAIP1, AXIN1, B3GAT3, B4GALNT4, B4GALT7, BAG1, BAHD1, BAIAP2L1, BAX, BBS5, BCL2L12, BCL2L2, BCL2L2-PABPN1, BCL9L, BCR, BDKRB1, BDKRB2, BEND3, BICRA, BIN3, BIRC7, BLID, BMP1, BOP1, BORCS8, BRD1, BRD4, BRD9, BRF1, BRMS1, BTBD19, C12orf43, C19orf47, C1orf159, C2CD3, C5AR2, C6orf163, C8orf48, CABIN1, CACTIN, CAD, CAMTA2, CAPN13, CAPN15, CAPN5, CARD9, CARM1, CARS1, CC2D1B, CCAR2, CCDC12, CCDC124, CCDC137, CCDC142, CCDC200, CCDC57, CCDC78, CCDC9, CCDC97, CCHCR1, CCN4, CCNL2, CCR7, CCS, CD2BP2, CDC25B, CDC37, CDC42BPB, CDCA2, CDK10, CDK16, CDK5RAP1, CDPF1, CEACAM19, CELF1, CENPB, CENPO, CENPT, CEP131, CEP164, CEP250, CEP295NL, CES2, CFAP157, CFAP210, CFAP221, CFAP69, CFL1, CHERP, CHFR, CHMP6, CHPF2, CHRNE, CHST3, CLASRP, CLBA1, CLCF1, CLCN6, CLCN7, CLEC4G, CLK2, CLN6, CLUH, CNKSR1, CNOT12, CNOT3, CNTNAP1, CNTROB, COASY, COG7, COL27A1, COL4A2, COLGALT1, COLQ, COMMD5, COQ4, COQ8B, CORO6, COX19, CPSF1, CRACR2A, CRAMP1, CRELD2, CRTC2, CSAD, CSK, CSMD2, CSNK1D, CSNK1G2, CSNK2B, CTC1, CTDP1, CTNS, CTPS1, CTTN, CTU2, CUL9, CUX1, CXCL6, CXXC1, CYB561D2, CYBC1, CYC1, CYP17A1, CYTH1, DAGLA, DAPK3, DAZAP1, DBNL, DDA1, DDR1, DDRGK1, DDX31, DDX49, DDX51, DDX54, DDX56, DELE1, DENND2B, DENND4B, DEPDC1B, DESI1, DGCR8, DGKQ, DHODH, DHX16, DHX33, DHX37, DHX38, DIS3L2, DLG5, DLGAP4, DMWD, DNAAF5, DNAJC11, DNAJC5, DNAL4, DND1, DNHD1, DNM2, DNMT1, DOCK6, DOHH, DOT1L, DPH1, DPH2, DPH7, DPP3, DPP9, DRAP1, DRC4, DRG2, DTX2, DUOX1, DUS1L, DUS3L, DUSP23, DVL2, DXO, DYNC2I1, DZIP1L, E2F1, E2F4, E4F1, EBNA1BP2, ECE1, EDC4, EEFSEC, EFCC1, EFHD2, EFTUD2, EHBP1L1, EHMT1, EID3, EIF2B5, EIF3B, EIF3C, ELMO3, EME2, EMG1, EMILIN1, EML3, ENGASE, ENKD1, ENOX1, ENTPD6, ENTPD7, ENTR1, ENTREP3, EOLA1, EP400, EPN1, EPN2, EPS15L1, EPS8L2, ERAL1, ERCC1, ERCC3, ERICH1, ESRP2, ESRRA, ETNPPL, EVA1B, EVC2, EWSR1, EXOC3, EXOSC5, FAAP100, FADS3, FAM111B, FAM174C, FAM186B, FAM193A, FAM20A, FAM20C, FAM234A, FAM50A, FAM89B, FARSA, FASTK, FASTKD4, FBF1, FBRS, FBRSL1, FBXL12, FBXL18, FBXL19, FBXL6, FBXO10, FBXO31, FGD2, FHDC1, FHIP1B, FHIP2B, FHOD1, FKBP10, FKBP11, FKBP15, FKBP2, FLAD1, FLII, FNDC4, FOXM1, FPGS, FRMD8, FUOM, FYRD1, GABBR1, GABRE, GAK, GALE, GALK1, GALNS, GALNT14, GAS1, GATD1, GBGT1, GCDH, GCN1, GDI1, GEMIN4, GET4, GFOD2, GGA1, GGA3, GGT7, GHRL, GIGYF1, GK5, GLI4, GLRX3, GLYCTK, GMEB2, GMPPA, GMPPB, GNA12, GNB1L, GNL3L, GOLGA3, GOLGA6L7, GON4L, GORASP1, GOSR2, GPATCH4, GPATCH8, GPR150, GPR17, GPR173, GPR68, GPX2, GRAMD1A, GRAMD2A, GREB1, GRIPAP1, GRK5, GRK6, GRWD1, GSS, GTF3C5, GTPBP2, GTPBP6, GUCD1, GYS1, H2AJ, H6PD, HAGHL, HARS1, HAUS5, HAUS7, HCFC1, HDAC4, HDAC7, HDGFL2, HDHD5, HEATR3, HELLS, HERC2, HGS, HIP1R, HIRA, HIVEP3, HK3, HM13, HMBS, HMCN2, HMGA1, HPS1, HPS6, HRAS, HRH2, HRNR, HSPBP1, HTT, HUS1B, IDUA, IFITM10, IFRD2, IFT122, IGF2BP2, IGHMBP2, IKBKB, IKBKE, IKBKG, IL17RA, IL18BP, IL3RA, ILF3, ILKAP, IMP4, INCENP, INHA, INO80, INSYN1, INTS11, INTS15, IQCC, IQCE, IRF3, IRGQ, IRX3, ISOC2, ITGB3, ITPA, ITPR3, IWS1, JAK3, JMJD4, JMJD8, JRK, KAT2A, KAZN, KCNE1, KCNS2, KCTD13, KCTD5, KDM2A, KDM5C, KHNYN, KIF26B, KIF2C, KIF7, KIFC3, KLF15, KLHDC4, KLHL17, KLHL25, KLLN, KMT2B, KMT2D, KNOP1, KRI1, KXD1, L3MBTL2, LAMA1, LAMA5, LAMC3, LAMTOR1, LAS1L, LDLRAD2, LEMD2, LETM1, LIMK1, LMNB2, LONP1, LOXL2, LPIN3, LRFN4, LRFN5, LRRC27, LRRC41, LRRC47, LRRN4, LRWD1, LSM7, LSM8, LTB4R, LTB4R2, LTO1, LUC7L, LY6G5B, LYG1, LYPLA2, LZTR1, LZTS1, MAD1L1, MAFG, MAML1, MAN2C1, MAP1S, MAP2K7, MAP3K12, MAP3K6, MAPK11, MAPK12, MAPK7, MAPKBP1, MARK2, MAU2, MBD1, MBD6, MBOAT7, MCAT, MCM3, MCM3AP, MDC1, MDN1, ME3, MED12, MED15, MED22, MED24, MED25, MEIOC, MEIS3, METTL13, METTL22, METTL2B, MFHAS1, MGRN1, MICAL1, MICAL3, MICALL1, MICALL2, MIDEAS, MIER2, MIGA2, MKNK1, MLLT1, MLXIP, MMP24OS, MNMIP1, MNT, MOCS1, MOGS, MON1B, MORC2, MOV10, MPG, MPRIP, MRM1, MROH1, MRPL20, MRPL4, MRPL41, MRPS16, MRPS2, MRPS25, MRTFA, MRTO4, MTA1, MTA2, MTCP1, MTG2, MTHFR, MTLN, MTOR, MUC5B, MUC6, MVK, MVP, MXD3, MYBBP1A, MYDGF, MYH3, MYO18A, MYO19, MZF1, NACC1, NACC2, NADSYN1, NAGPA, NARF, NASP, NAT9, NAV1, NAV2, NBEAL2, NBPF9, NCDN, NCKAP5L, NCLN, NDOR1, NDST1, NDUFA11, NDUFV1, NEIL1, NEU3, NEURL4, NFATC2IP, NFKBIB, NIBAN2, NOC2L, NOC4L, NOD1, NOL12, NOL6, NOM1, NOP14, NOP16, NOP2, NOP9, NOS1AP, NPAS1, NPDC1, NPHP4, NPM3, NR2C2AP, NRDE2, NRF1, NSMF, NSUN5, NTMT1, NUDT18, NUDT22, NUP214, NUP85, NUTM2G, NXF1, ODF2, OGFOD3, OGFR, ORAI2, OSBPL5, OSBPL7, OTOF, OTUB1, OTUD5, P2RY11, P2RY6, P3H1, P4HB, PABPC1L, PABPN1, PALD1, PALM2AKAP2, PANO1, PAPPA, PARVG, PAX9, PAXX, PCDH1, PCED1A, PCGF3, PCGF6, PCK2, PCNT, PCNX3, PCSK5, PCSK7, PDCD11, PDCD5, PELP1, PES1, PEX16, PEX26, PEX5, PFAS, PFDN6, PGAM5, PGAP6, PGGHG, PGP, PGS1, PHF8, PHKG2, PHRF1, PHYHIP, PHYKPL, PI3, PICK1, PIDD1, PIEZO1, PIGG, PIGQ, PIGW, PIH1D1, PISD, PITX3, PKDCC, PKN3, PLA2G15, PLBD2, PLCB3, PLCXD1, PLEKHA4, PLEKHG2, PLEKHM1, PLEKHM2, PLEKHN1, PLIN1, PLIN4, PLIN5, PLK1, PLPPR2, PLXNA1, PLXNA3, PML, PMM2, PNKD, PNKP, PNPLA2, PNPLA6, POC1B-GALNT4, POLD1, POLD4, POLE, POLG, POLM, POLR1A, POLR1G, POLR2F, POLR2H, POLR3D, POLR3H, POLRMT, POM121, POMGNT1, POP1, PPARD, PPCDC, PPFIA3, PPIF, PPIL2, PPM1F, PPP1R12C, PPP1R16A, PPP1R35, PPP1R9B, PPP4C, PPP5C, PPP6R1, PPP6R2, PPRC1, PRDM15, PRG4, PROB1, PRORP, PROSER3, PRPF31, PRPF40B, PRR15L, PRRC2A, PSEN2, PSMG3, PSMG4, PSPC1, PTCD1, PTDSS2, PTGES2, PTPA, PTPN23, PTRH1, PTTG2, PUM3, PUS1, PXDN, PXN, PYCR2, PYGB, QSOX1, QSOX2, QTGAL, QTRT1, RAB11FIP3, RAB13, RAB17, RAB40B, RABEP2, RABEPK, RABL6, RAD51D, RAD54L2, RALGDS, RANBP10, RANGAP1, RAPGEF3, RAPGEFL1, RASA3, RASGRP2, RASL10B, RAVER1, RBCK1, RBM14, RBM15, RBM15B, RBM19, RBM28, RBM42, RBM6, RBMXL3, RBPMS, RCC2, RCN3, REXO1, RFT1, RFX2, RFXANK, RGL4, RHBDD3, RHOT2, RIN1, RIOX1, RIPOR1, RIPOR3, RMDN3, RNASEH1, RNASEH2C, RNF113B, RNF123, RNF126, RNF215, RNF216, RNF220, RNF31, RNF40, RNPS1, RPAIN, RPAP1, RPS6KA4, RPS6KB2, RPTOR, RRBP1, RRP1, RRP12, RRP7A, RTEL1, RTL10, RTL6, RTL8C, RUSF1, RUVBL2, SACK1G, SAFB2, SAMD11, SAPCD2, SARM1, SART1, SCAF1, SCFD2, SCGB2B2, SCRIB, SDF4, SDSL, SEC16A, SEC61A2, SELENOO, SEMA4B, SEMA6B, SENP3, SEPTIN4, SERPIND1, SETD1A, SETD1B, SETD4, SF3B2, SFSWAP, SFXN2, SFXN5, SGSH, SH3BP2, SH3BP5L, SH3GL1, SH3PXD2A, SH3RF3, SHANK3, SHC1, SHFL, SIDT2, SIGLEC10, SIK3, SIN3B, SIPA1, SIRPA, SIRT6, SIRT7, SKI, SKIC2, SLC10A3, SLC12A7, SLC12A9, SLC16A5, SLC17A9, SLC22A1, SLC22A23, SLC25A34, SLC26A1, SLC27A4, SLC2A8, SLC2A9, SLC35C1, SLC35D4, SLC35H1, SLC36A1, SLC38A7, SLC39A11, SLC39A13, SLC39A3, SLC43A2, SLC52A2, SLC5A6, SLC5A9, SLC60A2, SLC66A2, SLC68A1, SLC6A17, SLC6A8, SLC7A6, SLC8B1, SLC9A1, SLC9A8, SLX9, SMAD3, SMARCA4, SMARCD1, SMARCD3, SMG6, SMIM12, SMPD2, SMPD4, SMYD5, SNAPC4, SND1, SNRNP70, SNRPA1, SNX22, SNX8, SOX13, SPATA25, SPATA31G1, SPDYE3, SPG7, SPHK1, SPOCD1, SPOUT1, SPPL2B, SPRED3, SPRN, SRA1, SRCAP, SRF, SRM, SRRM2, SRRT, SRSF9, SSBP3, SSBP4, SSRP1, SSU72, ST3GAL2, STARD3, STAT6, STK11IP, STK25, STK32C, STK36, STK40, STRADA, STRN4, SULT1C2, SUN2, SYMPK, SYNGAP1, SYVN1, SZT2, TAB1, TAF1C, TAF6, TAOK2, TAPBPL, TAS2R3, TATDN2, TBC1D10B, TBC1D2, TBC1D22A, TBC1D7, TBCD, TBL3, TBX2, TCEAL3, TCF25, TCIRG1, TCOF1, TEAD3, TECPR1, TEDC2, TELO2, TEPSIN, TET3, TEX14, TFE3, TFPT, THOC6, THTPA, TICRR, TIMM13, TIMM23B, TIMM44, TIPE1, TJAP1, TK1, TLDC2, TLE2, TMC6, TMEM106A, TMEM120B, TMEM121B, TMEM138, TMEM178A, TMEM208, TMEM214, TMEM234, TMEM250, TMEM255B, TMEM259, TMEM86B, TMPRSS5, TNFRSF11A, TNFRSF6B, TNFSF14, TNIP2, TOMM40, TOP1MT, TOP3A, TOR2A, TPCN2, TRABD, TRAF1, TRAF2, TRAF3, TRAF7, TRANK1, TRAP1, TRAPPC12, TRAPPC14, TRIM11, TRIM28, TRIM3, TRIM41, TRIO, TRMT1, TRMT2A, TRMT44, TRMT61A, TRMU, TROAP, TRPC4AP, TRPM4, TRRAP, TRUB2, TSEN2, TSEN54, TSPAN14, TSPAN17, TTPAL, TTYH3, TUBG1, TUBGCP2, TUBGCP6, TVP23C, TXNRD2, TYK2, TYRO3, U2AF2, UBE2G2, UBE2J2, UBE2O, UBQLNL, UBXN11, UCK2, UHRF1, ULK3, UNC13D, UPF1, URB1, URM1, USB1, USF1, USP35, UTP14A, VAC14, VARS1, VARS2, VHL, VMO1, VPS16, VPS53, VPS9D1, VTI1A, VWCE, WDR13, WDR25, WDR4, WDR46, WDR5, WDR55, WDR77, WDR81, WDR90, WIZ, WRAP73, XPC, XPNPEP1, XPO6, XRCC3, XYLB, YJU2B, YLPM1, ZBED1, ZBED4, ZBTB17, ZBTB42, ZBTB46, ZBTB48, ZBTB7B, ZBTB7C, ZC3H18, ZC3H3, ZC3H4, ZDHHC16, ZDHHC24, ZDHHC8, ZFP41, ZFPM1, ZFYVE26, ZFYVE28, ZGPAT, ZMIZ1, ZMIZ2, ZNF142, ZNF26, ZNF320, ZNF324, ZNF335, ZNF346, ZNF384, ZNF414, ZNF44, ZNF446, ZNF496, ZNF500, ZNF512B, ZNF513, ZNF526, ZNF551, ZNF552, ZNF579, ZNF580, ZNF584, ZNF587, ZNF587B, ZNF598, ZNF629, ZNF646, ZNF696, ZNF7, ZNF707, ZNF746, ZNF750, ZNF778, ZNF783, ZNF785, ZNF814, ZNF841, ZNF865, ZNRD2, ZNRF1, ZSCAN18, ZSCAN25, ZSWIM4, ZSWIM8

Column: ACEL-24-e70081-s008.xlsx-Linear_analysis_dAMD-1_Dry_AMD_Up
Genes (1163): AAMDC, ABCA5, ABCG2, ABHD10, ABHD14A, ABHD17B, ABHD2, ABI1, ABRAXAS2, ACAA2, ACADM, ACADSB, ACAT1, ACBD5, ACOT13, ACSL3, ACVR1C, ADD3, ADGRA3, ADH5, ADI1, ADIPOR1, ADIPOR2, ADNP, ADO, ADTRP, AFF1, AFTPH, AGA, AHCYL2, AIFM1, AKAP10, AKAP11, AKAP6, AKR7A2, AKTIP, ALDH1A3, ALDH2, ALDH3A2, ALDH5A1, ALDH6A1, ALDH7A1, ALDH9A1, ALG10B, AMIGO1, ANAPC13, ANGPTL3, ANKMY2, ANKRD46, ANKS1B, ANO6, ANOS1, ANXA4, ANXA7, AP2B1, AP5M1, APC, APCDD1, APLP1, APLP2, APOOL, APP, APPBP2, APPL1, ARFGEF2, ARFIP1, ARHGAP12, ARHGAP18, ARHGAP29, ARHGEF37, ARK2N, ARL14EP, ARL15, ARL2, ARL6IP1, ARL6IP5, ARMC1, ARMH4, ARPC1A, ARPP19, ART4, ARV1, ASAH1, ASB13, ASPN, ASTE1, ASXL2, ATAD1, ATE1, ATF2, ATG5, ATL3, ATMIN, ATOSA, ATP10B, ATP13A4, ATP1B1, ATP2C1, ATP5F1A, ATP5F1C, ATP5F1E, ATP5MG, ATP5PO, ATP6AP2, ATP6V0C, ATP6V1A, ATP6V1E1, ATP8A1, ATPAF1, ATRAID, ATXN10, ATXN7L3B, B3GNT2, BAG4, BARD1, BBLN, BCAT1, BCKDHB, BCO1, BDH2, BEST1, BFSP1, BICRAL, BLOC1S1, BLTP1, BMI1, BMP6, BMP7, BMPR2, BMX, BOLA1, BROX, BTC, BTD, BTF3, BTRC, C4orf46, C5orf24, C8orf88, CA14, CA5B, CACNA2D3, CALCOCO2, CALCRL, CALM1, CALM2, CAMLG, CAMSAP2, CAPN6, CAPRIN1, CAPZA2, CARMIL1, CAV1, CAV2, CBX1, CBX5, CCBE1, CCDC110, CCDC121, CCDC163, CCDC28A, CCDC47, CCDC6, CCDC60, CCDC68, CCDC80, CCNDBP1, CCNG1, CCNG2, CCNI, CCPG1, CCSAP, CCSER2, CCT4, CCZ1B, CD109, CD164, CD46, CD69, CDC42SE2, CDC5L, CDH3, CDK6, CDKL5, CDKN1B, CDKN2AIP, CDO1, CDR2, CELF2, CENPQ, CERS2, CFAP68, CFAP97, CHM, CHMP3, CHRNA3, CHRNA5, CHRNB1, CHST10, CILK1, CIMAP3, CKMT2, CLASP2, CLCN3, CLDN10, CLDN12, CLDN19, CLN5, CLOCK, CLTRN, CLU, CMBL, CNBP, CNDP1, CNGB3, CNIH1, CNIH4, CNOT6, CNOT6L, CNOT7, CNST, CNTN3, COG2, COG6, COLGALT2, COMMD2, COMMD6, COPG2, COPS4, COPZ1, COQ10A, COX14, COX6C, COX7C, COXFA4, CPNE3, CPXM2, CRBN, CREBL2, CREBRF, CRISPLD1, CRYZ, CSDE1, CSE1L, CSF2RA, CSNK2A1, CSPG5, CSRNP3, CSRP2, CST3, CSTB, CSTF1, CTBS, CTDSPL2, CTNNAL1, CTSK, CTSV, CUTA, CX3CR1, CXADR, CYP2R1, CYP2U1, CYSLTR1, CYSTM1, CYYR1, DAAM1, DCDC2, DCK, DCLRE1A, DCTN4, DDAH1, DDX6, DENND10, DENND1B, DENND4C, DENND5B, DESI2, DGCR6L, DGKE, DHX40, DIPK1C, DIPK2A, DLG3, DMAC1, DMC1, DMRTA1, DMXL1, DNAJA2, DNAJB14, DNAJC10, DNAJC18, DNASE2, DOCK7, DPH5, DPT, DPY30, DSCC1, DSG2, DSN1, DTNA, DUS4L, DUSP6, DYNLL1, DYRK4, EAPP, EARS2, EBAG9, ECEL1, ECHDC1, ECRG4, EDIL3, EFCAB14, EFNA2, EFNB2, EFR3B, EHHADH, EIF1, EIF1AX, EIF2A, EIF2S3, EIF3H, EIF3L, EIF4B, ELK4, ELOVL2, EML1, ENOPH1, ENOX2, ENPP2, ENPP4, ENPP5, EPB41L4B, EPS15, ERLEC1, ERMN, ERMP1, ERO1A, ESD, ETNK1, EXD2, EZR, F2R, F2RL1, F2RL2, FAABTP, FAM124B, FAM13A, FAM161A, FAM162A, FAM199X, FAM20B, FAM217B, FAM220A, FAM221A, FAM8A1, FAP, FAR2, FBXL5, FBXO21, FBXO28, FBXO34, FBXO7, FBXO8, FBXW11, FECH, FEM1B, FEZ2, FGD4, FGL2, FH, FHIP1A, FLRT3, FMR1, FNBP1L, FNDC5, FOLR1, FOXN3, FPGT, FREM1, FRS2, FRZB, FSBP, FTCDNL1, FUT8, FYB2, FZD3, GAB1, GABPA, GALC, GALNT1, GALNT11, GAPDH, GAPT, GATA4, GBE1, GCLC, GDF11, GDI2, GET1, GGPS1, GINM1, GLDC, GLO1, GLRB, GLUD1, GMCL1, GMPR, GNAQ, GNS, GOLGA7, GOLM1, GOLM2, GOLPH3L, GOT2, GPAM, GPBP1, GPD1L, GPM6A, GPX4, GRAMD1C, GRAMD2B, GSTP1, GSX2, GYG1, H1-2, H2AC20, H2AC25, H2AC8, H2AZ1, H2AZ2, H3C4, H4C3, H4C4, H4C5, HACD2, HACD3, HADHA, HCFC2, HEY1, HGD, HIBADH, HIGD2A, HIKESHI, HINT3, HLTF, HMGB1, HNF4A, HPGD, HPS3, HSBP1, HSD17B12, HSDL1, HSDL2, HSPA8, HSPB8, HTRA1, HVCN1, IAPP, IARS2, IDE, IFT52, IGBP1, IKZF5, IL13RA1, IL17RB, IL20RA, IMMP1L, IMPA1, IMPACT, INPP5J, IQGAP2, IRF6, ISCA1, ITCH, ITFG1, ITGA6, ITGAV, ITGB8, ITM2A, ITM2B, ITM2C, JKAMP, KATNA1, KBTBD12, KBTBD6, KBTBD7, KCNH5, KCNJ13, KCNK17, KCNS3, KCTD4, KCTD6, KIAA1191, KIAA1958, KIT, KL, KLF12, KLHDC10, KLHDC9, KLHL11, KLHL28, KLHL7, KLHL9, KLK11, KRT18, LAMP2, LAMTOR3, LANCL1, LAPTM4B, LARGE2, LAYN, LCLAT1, LCORL, LDHB, LEFTY2, LEPROTL1, LGALSL, LGI1, LIMCH1, LIN7C, LIPG, LIPH, LIPT1, LMBRD1, LMBRD2, LMX1A, LNPK, LNX2, LPAR6, LPCAT2, LPGAT1, LRAT, LRATD2, LRIF1, LRIT3, LRP2, LRP6, LRP8, LRRC58, LRRC8C, LRRC8D, LST1, LTAP1, LYPD6, LYPLAL1, LYRM7, LYSET, LYSMD2, LZTFL1, MAB21L1, MAD2L1, MAGEF1, MAN1A2, MANEA, MAP1LC3B, MAP1LC3C, MAP2K6, MAP3K1, MAP3K2, MAPK1, MAPK6, MAPK9, MAT2B, MCFD2, MEA1, MEAF6, MECOM, MED21, MEF2A, MEGF10, MEGF9, MEI4, MEOX2, MET, METAP1, METTL18, METTL21A, METTL23, METTL9, MEX3C, MFAP3L, MFF, MIA2, MIB1, MID2, MIGA1, MKKS, MMGT1, MMP28, MMS22L, MORN4, MPC1, MPHOSPH9, MRPL10, MRPL16, MRPL33, MRPL35, MRPS18A, MRPS18B, MSH2, MSL2, MT1G, MTFR1, MTM1, MTPN, MTRF1, MTUS1, MYCL, MYLIP, MYO6, MYRIP, NAA30, NAAA, NAALADL2, NAB1, NALCN, NAP1L4, NAV3, NBEAL1, NCALD, NCEH1, NCKAP1, NCOA1, NCOA2, NCOA4, NDC80, NDFIP2, NDST4, NDUFA12, NDUFA5, NDUFA8, NDUFB10, NDUFB2, NDUFB5, NDUFC1, NDUFS4, NEBL, NEK7, NELL2, NENF, NEO1, NETO2, NFIB, NFS1, NFYC, NGLY1, NHLRC2, NIPSNAP1, NIPSNAP2, NKRF, NLK, NME1-NME2, NOTCH2, NOVA1, NPAT, NPC2, NR2E1, NREP, NSFL1C, NT5DC1, NTAN1, NTN4, NUBPL, NUCKS1, NUDCD2, NUDT12, NUDT21, OCIAD2, OCLN, OCRL, OMD, OMG, OPCML, OPHN1, ORC3, OSBPL10, OSBPL1A, OSBPL8, OSBPL9, OTX2, P2RY13, PAFAH1B1, PAK1, PALS1, PARD6B, PARM1, PCBD1, PCCB, PCDH18, PCGF5, PCMT1, PCMTD2, PCNA, PCNP, PCP4, PCYOX1, PDCD4, PDE8B, PDGFC, PDP1, PEBP1, PEBP4, PERP, PEX2, PFDN5, PGM5, PGRMC1, PHF6, PHKA1, PHKB, PHYH, PIAS1, PIGK, PIK3CB, PIP4K2C, PIP4P2, PIP5K1B, PITPNA, PJA2, PKHD1, PKIB, PLA2G12A, PLA2G5, PLAAT1, PLAG1, PLCL1, PLD5, PLEKHA1, PLEKHB1, PLEKHF2, PLPBP, PLPP5, PLS1, PLS3, PLXDC2, PMAIP1, PNMA8A, POGLUT3, POLR1D, PPARA, PPIL3, PPM1A, PPP1CB, PPP1CC, PPP1R11, PPP1R2, PPP1R9A, PPP2R5C, PPP3CB, PPP4R3B, PPP4R4, PPP6C, PPT1, PRCP, PRDX1, PRDX3, PREX2, PRKACB, PRKCB, PRKCQ, PRNP, PRUNE1, PSAP, PSAT1, PSMD10, PTGDS, PTPN13, PTPN4, PTPRA, PTPRB, PTPRK, PTPRN2, PUM2, PUS10, PYGM, QDPR, QSER1, RAB11A, RAB11FIP2, RAB12, RAB14, RAB22A, RAB30, RAB33B, RAB3IP, RAB4A, RAB6A, RABGAP1L, RABL3, RAC1, RAD21, RAG1, RANBP3L, RANBP6, RAP1GDS1, RAPGEF4, RARS2, RASSF8, RASSF9, RBBP9, RBM27, RBP1, RCBTB2, RCHY1, RDH11, REEP1, REEP5, REPS2, RGN, RGR, RHBDD1, RHOT1, RIC8B, RICTOR, RIOX2, RLBP1, RMND5A, RNF13, RNF130, RNF14, RNF141, RNF146, RNF150, RNF180, RNF38, RO60, RORB, RORC, RPA1, RPA3, RPE65, RPL10, RPL10A, RPL15, RPL19, RPL22, RPL23, RPL24, RPL27, RPL29, RPL30, RPL32, RPL34, RPL35A, RPL36, RPL36AL, RPL37, RPL37A, RPL38, RPL4, RPL5, RPL8, RPS11, RPS13, RPS14, RPS15A, RPS16, RPS20, RPS23, RPS4X, RPS8, RRAGC, RRAGD, RRH, RRM2B, RSAD2, RSBN1, RSL24D1, RTN3, RYBP, RYK, S100A10, S100B, SACM1L, SAMD12, SAMTOR, SAP18, SARAF, SATB1, SBDS, SCAI, SCAMP1, SCARB2, SCG5, SCP2, SDHAF3, SEC14L2, SEC24B, SEL1L3, SELENOK, SELENOT, SELENOW, SEMA3C, SEPHS1, SEPTIN7, SERINC1, SERPINF1, SERPINI1, SERTM1, SESN3, SFRP5, SGK1, SGK3, SGMS1, SH3BGRL, SH3KBP1, SIKE1, SKA2, SKIC3, SLAIN1, SLAIN2, SLC13A3, SLC16A1, SLC16A12, SLC16A14, SLC17A5, SLC22A8, SLC25A11, SLC25A36, SLC25A4, SLC25A40, SLC26A4, SLC26A7, SLC27A2, SLC2A1, SLC2A12, SLC30A1, SLC30A10, SLC30A2, SLC30A4, SLC35A1, SLC35A5, SLC39A12, SLC39A6, SLC39A9, SLC44A1, SLC44A4, SLC45A2, SLC46A3, SLC4A4, SLC4A5, SLC5A5, SLC6A13, SLC6A20, SLC9A6, SLCO1A2, SLCO1C1, SLU7, SMAD2, SMARCA1, SMC6, SMIM19, SMIM26, SMPDL3A, SNAPIN, SNTB2, SNUPN, SNX25, SNX30, SOCS5, SOD1, SORBS2, SORT1, SOSTDC1, SOWAHB, SOX5, SOX9, SP3, SP4, SPARC, SPARCL1, SPCS1, SPMIP4, SPOCK1, SPTY2D1, SPX, SRP9, ST13, STAG2, STAM2, STARD7, STAU2, STK24, STMP1, STOX1, STT3B, SUCLG2, SUGT1, SULF1, SUMO3, SUPT4H1, SVBP, SYNM, SYT11, TAB2, TAF7, TAX1BP1, TBC1D30, TBCEL, TBL1XR1, TBPL1, TC2N, TCEAL1, TCEAL8, TCP1, TDRD7, TDRD9, TDRP, TECR, TECTB, TENM3, TENT5A, TET1, TEX2, TGFA, THAP5, THAP9, TIGD2, TIMM17B, TLCD4, TM4SF18, TM7SF3, TM9SF3, TMBIM6, TMCC3, TMEM106B, TMEM106C, TMEM119, TMEM123, TMEM126B, TMEM135, TMEM14A, TMEM14C, TMEM167A, TMEM167B, TMEM169, TMEM192, TMEM209, TMEM230, TMEM232, TMEM245, TMEM248, TMEM254, TMEM256, TMEM38A, TMEM47, TMEM59, TMEM98, TMTC3, TMX4, TNFRSF19, TNKS2, TNPO1, TOMM20, TOMM7, TOMM70, TOP2B, TOR1AIP1, TP53BP2, TPGS2, TPP1, TPT1, TRAPPC8, TRIQK, TRPM3, TRPM7, TSPAN13, TSPAN3, TSPAN5, TSPAN6, TTC3, TTC33, TTR, TWSG1, UBA52, UBB, UBE2E1, UBE2G1, UBE2Q2, UBQLN2, UFC1, UGT3A2, UQCR10, UQCRB, USP27X, USP33, USP51, UVRAG, VAMP3, VAPA, VAT1L, VAV3, VBP1, VCF2, VCPIP1, VDAC2, VDAC3, VEPH1, VEZF1, VLDLR, VMA21, VPS13A, VPS35, VPS54, VTI1B, VWA8, WASHC5, WDR41, WDR64, WDR82, WDSUB1, WLS, XKR9, XPO7, XPR1, YPEL5, YWHAQ, YWHAZ, ZBED3, ZBTB10, ZBTB14, ZBTB33, ZBTB38, ZBTB41, ZBTB6, ZC3H6, ZC3H7A, ZCRB1, ZDHHC2, ZFAND1, ZFP90, ZFX, ZFYVE21, ZHX1, ZMPSTE24, ZMYM1, ZMYND11, ZNF225, ZNF24, ZNF253, ZNF256, ZNF302, ZNF33B, ZNF350, ZNF41, ZNF415, ZNF426, ZNF429, ZNF436, ZNF507, ZNF561, ZNF569, ZNF615, ZNF626, ZNF644, ZNF680, ZNF699, ZNF770, ZNF772, ZNF780A, ZNF816, ZXDA, ZYG11B
